Gene lists read by software from the paper's tables and supplementary files (Rummagene). Names were converted to human gene symbols, whatever the organism studied; row order is not kept.

Genes (8): IL4, IL5, IL10, IL3, CSF3, IL2, IL9, IL6
Column: bmfh-31-001.nxml--Cytokines
Caption: groups, the kakrol diet significantly decreased IgE levels as compared with the control (Fig. 4**Table 1**)  Effects of dietary kakrol on cytokine levels of NC/Nga mice in seraGCSFGM-CSFIL-2IL-3IL-4IL-5IL-6IL-9IL-10IL-12p40p70

Paper: PMC4034278
